Source: Rummagene, which extracts columns of genes from supplementary tables. Genes are given as human symbols even where the study used another organism, and not in the table's order.

Genes (11): BPIFA1, BPIFA2, BPIFB2, BPIFB3, BPIFB4, C20orf203, CBFA2T2, COMMD7, NOL4L, SNTA1, SUN5
Column: hgv201750-s1.docx-0-Gene_Symbol
Caption: BPIFB3, BPIFB4, BPIFA2, BPIFA4P, BPIFA3, BPIFA1, BPIFB1, CDK5RAP1, SNTA1, and CBFA2T2 (Figure 1b and **Supplementary Table 1**)  Click here for additional data file

Paper: PMC5707190
